Gene lists read by software from the paper's tables and supplementary files (Rummagene). Names were converted to human gene symbols, whatever the organism studied; row order is not kept.

Genes (767): LMNB1, ST8SIA4, CYTH1, NCOA4, P2RY14, FCER1A, YBX2, ITGA9, LILRB5, KRT80, IARS1, SLA, CD55, FURIN, ADAM28, RTKN2, RBMS3, FCRL2, FTL, RDX, FCGR3B, NOL11, NUCB2, CYBB, CDKN3, METRNL, TSLP, HAPLN3, ALDH9A1, EZH2, HIGD1A, ACTG1, CD3E, FABP5, SERTAD2, LGALS1, DHFR, CD69, RARA, GNAI1, ADRM1, GDE1, FCGR2A, ENTPD5, LIPA, ETS1, TLR8, PDE4B, MAK, CDHR1, CD38, CCR5, RUBCN, NUF2, SPCS3, KRT23, FCRL3, FPR2, MARCKSL1, TFEC, MMP15, CD96, HDGFL2, CAVIN2, GFPT2, CCL23, EIF4A1, KIR2DS5, FCN1, DPP4, ABHD3, CCL26, CXCR4, CD7, P2RX5, ATP5F1A, CD47, RAB1A, TLR9, CR2, CLCN5, DOC2B, CCNA1, NRP2, PNPLA6, DACH1, CD4, ABCA1, LAMP3, FCGR3A, HLA-DQA1, SLC18A2, ATP5MG, LAMC1, PDIA4, SIGLEC5, CD300LB, C2CD4A, ISM2, FCGR2C, BIRC3, DRC2, HOXA1, FOSB, NRP1, ALCAM, C1QB, KANK2, C1orf162, KNTC1, BCL11B, LONRF3, FCRL1, RALB, SLC15A3, GSS, APOBEC3A, LAIR2, FGF2, BCL6, CTSS, CRYBB1, ATP5F1B, IFITM2, DDX55, UBASH3A, GRIN1, LIME1, DYRK2, HLA-DPB1, PDCD1, CD3D, ZCRB1, S100A9, RGS16, STAC, BLK, BCL2L1, FOXP3, ADAM8, KLRG1, SIRPG, CTBS, KLRC1, C5AR2, ICAM2, KIR2DL3, CD2, RAB27B, MS4A6A, BTNL8, CNPY3, LCORL, IL17F, FYN, ITGB4, CBX6, CD72, BASP1, SNURF, DYNLL1, FCGR2B, GABARAP, GSTA4, HTR2B, TAL1, TRAF1, MPZL1, DAPK2, FKBP4, TAGAP, CYP27B1, SIGLEC14, RNASE2, CD79B, SRA1, ENG, SCG2, C5orf15, PRSS23, CSF1R, HLA-DQA2, GRB2, UBA52, HSD11B1, IFT80, GEMIN6, MS4A1, XPO6, BACH2, CMA1, HS3ST1, DUSP2, TACSTD2, MPL, MDH1, ANK1, STAP1, EXO1, CLEC7A, IRF1, NCR1, USP9Y, PTGS2, AHCYL1, ACTN4, MAN1B1, ARHGAP10, GPR18, TMBIM6, MMD, FLT3LG, CEACAM3, MC5R, IL21R, CLEC4C, ZEB2, LCK, CDC7, TNIP2, CREB5, S100A4, MARCO, IL17C, INPP5F, CREB3L4, BZW2, ST3GAL6, CAMTA1, BBS12, CASP3, PDCD6, LTK, ITGB2, RETREG1, CA2, RRP12, TNFAIP2, CNR2, ATIC, CYRIA, L1CAM, GPR137B, CFLAR, TOGARAM2, B3GALNT1, MYL6B, PQBP1, SETD7, GUSB, IL18BP, FPR1, SKAP1, PSMC4, TRAT1, CCL5, UPK3A, DAZAP2, FOSL1, HSPA4, FFAR2, LRP1, CCL3L1, SIGLEC9, CD48, TMPRSS3, CNPY4, ELMO2, ABTB1, GPR65, F12, CSRP2, DNAJC12, HRH1, LSP1, NTRK1, TREML4, CDH2, IL2RB, ENC1, RGS1, GATA2, ADGRE3, ABAT, GPT2, ADA2, CPM, PIK3IP1, SYNM, S100A12, CD200, CD6, CDK5R1, DAB1, PRC1, GLS2, SELP, TNFRSF6B, CSF1, PLEK, TEX264, KIR2DS2, NOTCH3, MNDA, EMP3, DLC1, MAPK7, ITGA4, CLEC4A, FCRLA, CCL14, TRADD, CMKLR1, SIGLEC8, IGF1, CCNB1, SIGLEC10, TNFSF14, CD207, SELL, MS4A2, CD40, CD109, CLTB, FADD, F13A1, CLEC17A, TCL1A, AIF1, MBP, CD302, CASP5, ALDH1A2, RYR1, SMAD4, IL3RA, DAXX, RPS9, CAPG, CD22, KIR2DS1, HAVCR1, HIVEP2, SPP1, SLC35B3, ATP6V1B2, SAMSN1, CD8A, HLA-DMB, NOS2, CXCR1, KIF11, C1QC, CD68, COX7A2L, CCT6B, KIRREL3, CLEC10A, TNFRSF1A, SLC6A4, CLIC3, IL23A, PDCD1LG2, CRTC3, CCL13, CXCR2, DEPDC5, IL1RN, BTN2A2, CCNA2, C3AR1, NR4A3, KIR2DL1, DARS1, GATM, DLL4, PSAT1, CD180, MMP25, PRDX1, BTN3A2, SH3KBP1, LRRC42, MINPP1, FES, MICB, IL4R, CSF2, EVI5, CLEC1A, ADGRE1, FABP1, NCAM1, CD52, KIR3DL2, SIT1, PLA2G4A, KLF5, BST1, VCAM1, MSRB1, CCL1, SLC25A37, NEFL, COL23A1, ALDH3A2, AQP3, SH2D6, TXNIP, RPS7, PORCN, TRIB2, IGF2, PELO, EXOSC9, SDCBP, IKZF1, KDM4C, CPA3, C1GALT1C1, RETNLB, CCL4, FSTL1, UQCRB, IL32, PHLDA1, BMI1, RHOA, P2RY10, ICAM3, SAV1, MAGED1, DAPK1, CTSG, DPYD, WNT5B, IL17RA, EIF1, ITK, VNN1, CTSZ, GPX1, COL4A1, CHST15, ACAP1, TMED2, CD27, CCL3L3, CREB1, IL10RB, ERBB3, GBP3, FCER1G, RNF141, CDA, NAA16, TREML1, RCSD1, TREM1, LAMP2, IL17A, GASK1B, DUSP6, FGF18, SEC14L1, ENPP1, IGFBP5, MRC1, SLC7A7, PARVG, CALD1, CEACAM8, LDB3, ITGB1, ITGA2B, SFXN3, BRIP1, CFL1, AHNAK, RNF125, FRAT2, MICAL3, GNLY, KLHL7, ITGAL, LTC4S, FZR1, HDC, C1orf54, SPIB, CTPS1, DAPP1, FGF7, CDC25C, TNFRSF10C, VNN2, AIM2, IFI16, INKA2, COL4A4, ITIH2, CXCR6, GAB3, FBXO30, CASQ1, CD151, KIR2DL2, TPK1, BCL2, ACP5, CD209, CNR1, CTSD, CSE1L, ALOX15, FCGR1A, ARHGAP15, PHRF1, MYC, APOL3, CSNK2A2, PKD2L2, C2CD4B, ADCY9, CLEC9A, COL5A3, ASGR1, FN1, HEY1, ANKRD22, LGMN, CLIC2, GZMH, HVCN1, CCL21, ATP6V1A, NME8, TREM2, DUSP14, FERMT3, LST1, DAB2, GPRC5C, THBD, AHCYL2, HAL, KIR2DS4, CD84, CYLD, IL5RA, TNFRSF11A, PGGHG, AQP9, EIF3M, ZCCHC2, GPSM3, TYRO3, IL17RC, SIGLEC7, STAB1, EGR3, RUNX2, HK3, RRAGD, F11R, IGSF6, ANXA5, ITGAM, AXL, RPS24, SIGLEC1, STX4, CCL18, CSF3R, PTGDR2, MFAP3L, DOCK9, VIM, CD37, FCRL5, MICA, EXOC6, CYP27A1, HSPB6, GPR183, CARD8, HELLS, STAT5A, CD36, SOX5, GIPR, SMCO4, PDGFRL, AMT, PTGS1, CCR7, CDK5, TIPIN, GPR25, AMPD2, ULBP1, AKT3, CD59, DDX17, PLAU, NDUFB9, PDPN, CRTC2, FCAR, NCR2, CD3G, GMPR, FST, GZMA, CDH3, OSBPL1A, OGT, AHSA1, TRAF3IP2, NPL, SORL1, PTGER2, FUT5, PTRH2, HDAC9, FCRL4, REPS1, BST2, WIPF1, CD86, ADAM12, NKG7, PTGES2, DGKH, FASLG, LRRC32, CSTA, IDH3A, AKR7A3, CDC5L, CD53, METTL21A, NFATC2IP, CLEC5A, CCL20, HSPA6, CFHR3, CD83, DLEU7, HLA-E, IL26, ELMOD3, PSAP, OFD1, CCR2, CD63, ZAP70, ILDR1, CD19, S100A8, HS2ST1, B3GAT1, GLIPR1, GZMM, IL34, CSF2RA, CD300LF, ESCO2, ADAMTS3, KLRF1, MLST8, PILRA, HNMT, EMP1, AKNA, CENPF, HUNK, PNOC, NIBAN3, ADAMTS12, CD70, CCDC88A, CHRM3, GNG7, PTGIR, SLAMF9, GLUD1, CD33, CD101, TNFRSF17, CD14, RNF128, STEAP4, RNASE3, FRMD4A, FUCA1, MOCOS, TBX21, KRT86, CCR9, KIR3DL1, SIK1, MGAM, IL17RE, ABCB1, SELE, CD1D, CXCL1, HLA-DOB, SIGLEC6, GREM2, B3GALT2, DBNL, TIMM13, CFP, SP100, IVNS1ABP, ATM, RPL37A, IRAG2, PROK2, IL12A, UPP1, TIGIT, FCRL6, RAET1E, NFKBIA, CD160, PKM, XRCC6, TOX4, PDE6C, GM2A, MMP12, DCAF12, KLHL21, AICDA, CSTB, CETN3, CAPZA1, LILRA5, RAB38, ARHGAP25, NCF1, FZD2, ABCD1, ACTR3, CRTAM, ASB2, CHST12, SIRPA, THUMPD2, FUT4, ASGR2, GPR27, ATP10D, ARL1, UBD, BIRC5, HLA-DPA1, RAE1, CEBPA, ACADM, GZMK, CD300E, STAT5B, GATA3
Column: Table_1.xlsx-Table_S2-Table_S2_The_gene_sets_for_marking_28_immune_cell_types
Caption: dataset GSE89408 and a microarray dataset GSE82107. The detailed baseline information is summarized in **Supplementary Table S1**  Click here for additional data file

Genes (230): PAEP, HCLS1, APP, WNT5A, ROR2, AGTR1, APOB, TREX1, MTUS1, IRF7, TRIB1, SLAMF8, IL13, AGT, IL18, KARS1, ADIPOQ, IL17D, ITGB3, PDE2A, TLR1, TICAM1, PPARA, CETP, CD93, CX3CR1, GHSR, ABCA1, FER1L5, AGER, FER, PTPN2, NFKBIA, PLA2G5, MST1, MST1R, RORA, HMGB1, TLR3, CSF1R, MEFV, SYT11, RARRES2, TRIM55, NR1H2, MAPK1, C1QA, IRAK3, CCR2, IL10, FOXP1, MMP8, CEBPA, AIF1, LDLR, HAVCR2, CUEDC2, MYO18A, NPR2, LPL, RB1, JAK2, C5AR1, P2RX4, INHA, SUCNR1, ZBTB46, CD34, PPARG, LRFN5, TSLP, ADAM9, ISL1, MDK, C5, MAPK3, SBNO2, CD200, LBP, MFHAS1, ZFP36, CTSC, IL4R, DYSF, PTPRC, SLC11A1, TCP1, SPACA3, IL33R, MSR1, LGALS3, IL1B, MEF2C, C3AR1, MSTN, THBS1, IL12B, CCL5, TLR7, CXCL17, CD84, PF4, CLU, FADD, ZFP36L2, EDNRB, DCSTAMP, NOD2, CCL2, NR1D1, ALOX15B, BPI, AKIRIN1, PRKCH, CD81, IL33, SAA1, TLR2, ARG2, TLR8, LRRK2, SHPK, IL6, PLA2G2A, TNFSF18, PRKCA, CRP, LAPTM5, RIPK1, HAMP, SNCA, IFI35, OCSTAMP, INHBA, JMJD6, TGFB1, NMI, IL23R, TNF, SEMA7A, IFNG, NUP85, PJA2, CCL3, FCGR2B, CASP8, RASGRP1, SELENOS, PTK2B, TMEM106A, DDT, MAPT, CSF2, NR1H3, MIF, TLR4, TGFB3, SFTPD, AZU1, CSF1, TLR6, ZC3H12A, EMILIN1, CD200R1, CD80, GRN, SIRPA, TLR9, VSIG4, PLA2G10, SPHK1, P2RY12, IL4, ABCA5, CX3CL1, CRTC3, MMP28, IL34, GPR137B, AKT1, IL23A, TREM2, MCOLN2, TTBK1, CDKN2A, PRKCE, RIGI, TGFB2, LILRB1, PLA2G3, LILRA2, FPR2, IL31RA, IL17F, TAFA3, CMKLR1, PTK2, STAP1, LIF, ITGB2, SIRT1, CD36, IFNGR1, HLA-G, SYK, MAPK9, C1QC, GPRC5B, HSPD1, CKLF, PDE1B, ITGAV, ADGRF5, GATA2, ITGAM, NFKB1, EDN2, ABCG1, ATM, CST7, ETV3, CD74, TAFA4, CD4, DOK1, TYROBP, MMP14, TNIP2, GBA1, PLA2G4A
Column: Table_1.xlsx-Table_S3-Unnamed_1
Caption: dataset GSE89408 and a microarray dataset GSE82107. The detailed baseline information is summarized in **Supplementary Table S1**  Click here for additional data file

Paper: PMC9368762
